Paper: PMC9788282
Source: Rummagene, which extracts columns of genes from supplementary tables. Genes are given as human symbols even where the study used another organism, and not in the table's order.

Column: viruses-14-02633.nxml--Cell_Marker
Caption: mM EDTA and centrifuged again. After the supernatants were removed, the diluted antibody mix (**Table 1**)  Antibodies used for immunological phenotyping of peripheral blood mononuclear cells by flow cytometryCD3CD4CD8CD25CD27CD45RACD45ROCD57CD38CD69
Genes (6): B3GAT1 CD27 CD38 CD4 CD69 CD8A
